Paper: PMC6267761
Source: Rummagene, which extracts columns of genes from supplementary tables. Genes are given as human symbols even where the study used another organism, and not in the table's order.

Column: cmar-10-6399.nxml--Gene_symbol
Caption: shared a similar expression pattern to that of PYCR1 in melanoma are shown in **Table 1**  Top 10 genes generated by GEPIA that show a similar expression pattern to that of PYCR1 in melanomaFOXK2YARSRAC3RPTORMAFG-AS1GPS1FAAP100MRPL12TMEM214TMEM104
Genes (9): FAAP100, MRPL12, RAC3, FOXK2, RPTOR, YARS1, GPS1, TMEM214, SLC38A12
